Paper: PMC4457562
Gene lists read by software from the paper's tables and supplementary files (Rummagene). Names were converted to human gene symbols, whatever the organism studied; row order is not kept.

Column: v1.xml-Table_1-Member_Name
Genes (5): IL17A, IL17B, IL17C, IL17D, IL17F
